Source: Rummagene, which extracts columns of genes from supplementary tables. Genes are given as human symbols even where the study used another organism, and not in the table's order.

Genes (19): IL6, IFIT3, SP100, OAS1, OAS2, STAT2, BST2, MYD88, IRGM, CASP1, CCL20, IFIT2, IRF7, IFIT5, OAS3, IFITM1, ISG15, STAT1, IFIT1
Column: 41467_2022_29401_MOESM3_ESM.xlsx-Fig_4-Unnamed_10

Genes (11): TAP2, HLA-B, HLA-A, B2M, TAP1, HLA-C, ERAP1, ERAP2, PSMB8, PSMB9, HFE
Column: 41467_2022_29401_MOESM3_ESM.xlsx-Fig_5-Fig_5f

Genes (64): FBXL3, RCBTB2, ZFAND6, LNX1, KBTBD4, FBXO15, KLHL25, RAD18, WWP2, VPS41, SOCS6, OBI1, FBXW5, RNF114, FBXO32, RAB40A, RNF138, RNF125, SPSB1, BTRC, FBXL4, XIAP, ZFAND5, RBCK1, KLHL21, MSL2, RNF41, BIRC3, RAB40C, FANCL, ZFAND3, MKRN1, RAB40B, KLHL12, RCHY1, TRAF3, FBXL15, KBTBD7, PPIL2, BTBD1, KLHL20, MID1, KLHL1, DDB1, UBE3A, RNF208, SOCS5, TRAF4, BTBD10, TRAF2, FBXL7, SOCS2, RNF7, TRAF6, KLHL13, LNX2, RNF6, TRIM68, FBXO8, ASB3, CPSF1, MARCHF7, FBXO44, RNF141
Column: 41467_2022_29401_MOESM3_ESM.xlsx-Supplementary_Fig_3-Unnamed_1

Genes (17): HFE, PSMB7, B2M, HLA-B, PSMB10, ERAP2, CALR, PSMB8, TAPBP, PSMB6, HLA-A, PSMB9, ERAP1, TAP2, TAP1, PSMB5, HLA-C
Column: 41467_2022_29401_MOESM3_ESM.xlsx-Supplementary_Fig_5-Unnamed_1

Genes (14): PSMB7, TAPBP, ERAP2, CALR, PSMB10, TAP2, HLA-C, TAP1, PSMB5, HLA-A, PSMB6, PSMB8, PSMB9, HLA-B
Column: 41467_2022_29401_MOESM3_ESM.xlsx-Supplementary_Fig_5-Unnamed_312

Paper: PMC8971425
